Gene lists read by software from the paper's tables and supplementary files (Rummagene). Names were converted to human gene symbols, whatever the organism studied; row order is not kept.

Genes (5): DLX5, EGFL7, MYT1L, SLC35F3, VEZT
Column: nihms-1558083.nxml--Nearest_Gene; nihms-1558083.nxml--Gene_symbol
Caption: higher pre-pregnancy BMI was associated with reduced expression of EGFL7 in placenta (log2FC=−0.03, P=0.02) (**Table 3**)  Associations of maternal pre-pregnancy BMI and gestational weight gain with placental gene expressionEGFL7VEZTMYT1LDLX5SLC35F3

Paper: PMC7261634
